Paper: PMC4511090
Source: Rummagene, which extracts columns of genes from supplementary tables. Genes are given as human symbols even where the study used another organism, and not in the table's order.

Column: v1.xml-Table_1-USH_locus
Genes (7): CDH23 CLRN1 PCDH15 USH1C USH1G USH2A WHRN

Column: v1.xml-Table_1-Protein_class
Genes (9): ADGRV1 CDH23 CLRN1 MYO7A PCDH15 USH1C USH1G USH2A WHRN
